Gene lists read by software from the paper's tables and supplementary files (Rummagene). Names were converted to human gene symbols, whatever the organism studied; row order is not kept.

Genes (12): CX3CL1, CXCL1, CXCL10, CXCL16, DLL4, FGF1, FGF2, IGFBP3, MMP9, PTX3, SCO2, TIMP1
Column: jci-135-181609-s259.xlsx-Figure_6B-Unnamed_0

Genes (7): CCL2, CCL3, CXCL12, CXCL16, FGF2, HGF, MMP3
Column: jci-135-181609-s259.xlsx-Figure_6H-Unnamed_0

Genes (48): ADAMTS1, ANG, ANGPT1, ANGPTL1, AREG, CCL2, CCL3, CCN1, CCN3, COL18A1, CX3CL1, CXCL1, CXCL10, CXCL12, CXCL16, DLL4, DPP4, EDN1, EGF, F3, FGF1, FGF2, FGF7, HBEGF, HGF, IGFBP1, IGFBP3, IL10, IL1A, IL1B, MMP3, MMP8, MMP9, PDGFA, PDGFB, PIGF, PRL, PTPN11, PTX3, SERPINE1, SERPINF1, SPP1, THBS2, TIMP1, TIMP4, TYMP, VEGFA, VEGFB
Column: jci-135-181609-s259.xlsx-Figure_8E-Unnamed_0

Genes (11): CCN3, CX3CL1, CXCL1, CXCL10, DLL4, FGF7, IGFBP3, MMP9, PTX3, SCO2, TIMP1
Column: jci-135-181609-s259.xlsx-Supple_Figure_6F-Unnamed_0

Genes (21): ANGPT1, CCL2, CCL3, CCN1, CCN3, COL18A1, CXCL1, CXCL10, CXCL8, EDN1, FGF2, HBEGF, MMP9, PDGFA, PDGFB, PIGF, PTX3, SERPINE1, THBS2, TIMP4, VEGFA
Column: jci-135-181609-s259.xlsx-Supple_Figure_6G-Unnamed_0

Genes (18): ANG, ANGPT1, CCL2, CCL3, CCN1, CCN3, CXCL8, EDN1, FGF2, HBEGF, IL1A, PDGFB, PIGF, PTX3, SERPINE1, THBS2, TIMP4, VEGFA
Column: jci-135-181609-s259.xlsx-Supple_Figure_6G-Unnamed_5

Genes (12): ADAMTS1, CCL3, CXCL1, CXCL10, CXCL12, CXCL16, FGF1, FGF2, HGF, MMP3, MMP9, PTX3
Column: jci-135-181609-s259.xlsx-Supple_Figure_8D-Unnamed_0

Genes (47): ADAMTS1, ANG, ANGPT1, ANGPTL1, AREG, CCL2, CCL3, CCN1, CCN3, COL18A1, CX3CL1, CXCL1, CXCL10, CXCL12, CXCL16, DLL4, DPP4, EDN1, EGF, F3, FGF1, FGF2, FGF7, HBEGF, HGF, IGFBP1, IGFBP3, IL10, IL1A, IL1B, MMP3, MMP8, MMP9, PDGFA, PDGFB, PIGF, PRL, PTX3, SERPINE1, SERPINF1, SPP1, THBS2, TIMP1, TIMP4, TYMP, VEGFA, VEGFB
Column: jci-135-181609-s259.xlsx-Supple_Figure_9A-Unnamed_0; jci-135-181609-s259.xlsx-Supple_Figure_9B-Unnamed_0; jci-135-181609-s259.xlsx-Supple_Figure_9C-Unnamed_0; jci-135-181609-s259.xlsx-Supple_Figure_9D-Unnamed_0

Paper: PMC12077907
